Paper: PMC6305853
Source: Rummagene, which extracts columns of genes from supplementary tables. Genes are given as human symbols even where the study used another organism, and not in the table's order.

Column: jrd-64-495.nxml--Forward_5_-3
Caption: All cDNA samples were stored in a freezer at –30°C until use. Specific primers (**Table 1**)  Primer sequences used for qRT-PCRBAXBCL2FADDCASP3CASP7CASP8CASP9p53ASC1CASP1CASP4CASP11GSDMDNLRP3ATG3BECN1LAMP2mTORH2AFZ
Genes (16): ATG3 BAX BCL2 BECN1 CASP1 CASP3 CASP4 CASP7 CASP8 CASP9 FADD GSDMD H2AZ1 LAMP2 NLRP3 SCAF11
